Gene lists read by software from the paper's tables and supplementary files (Rummagene). Names were converted to human gene symbols, whatever the organism studied; row order is not kept.

Genes (10): ATP5PF ELP1 ENO3 F10 F2 F3 F5 F7 F8 F9
Column: 12917_2015_Article_572.nxml--Farm
Caption: cows with 50 > DIM > 270 and also the first calving cows (Table **3**)  Mean values of body condition score (BCS), days in milking (DIM), milk yield, milk fat and protein percentages and somatic cell counts (SCC) of the lactating cows of the study 1 and study 2Trial 1FAFBFCFDMSEF1F4F5F10F2F3F6F7F8F9

Paper: PMC4603817
